Paper: PMC7801356
Source: Rummagene, which extracts columns of genes from supplementary tables. Genes are given as human symbols even where the study used another organism, and not in the table's order.

Column: 384_2020_3757_MOESM1_ESM.docx-0-Supplementary_Table_1_Single_markers_in_1_material
Caption: The 5**1**  (DOCX 63 kb)
Genes (27): WIF1, SEPTIN9, PPP1R3C, EFHD1, BCAT1, NDRG4, MGMT, HLTF, SFRP1, CDH4, SPART, VIM, ERCC1, IKZF1, GATA5, PCDH10, ITGA4, TMEFF2, DAPK1, SFRP2, OSMR, TFPI2, SDC2, RASSF1, PRIMA1, ALX4, BMP3

Column: 384_2020_Article_3757.nxml--Gene
Caption: blood, ERCC1 in the blood, p16INK4a in the blood, and SPG20 in stool (Table **3**)  Case-by-case relationship for single methylation markers in > 1 type of material from the same individual (other= blood (bold) or stool (italics) or urine (bold-italics))BCAT1CDH4DAPKEFHD1ERCC1GATA5HLTFHPP1IKZF1MGMTOSMRp16INK4ap16PCDH10PPP1R3CRASSF1ASEPT9SFRP1SFRP2SPG20VIM
Genes (18): PCDH10, BCAT1, SPART, ERCC1, RASSF1, DAPK1, SFRP1, SFRP2, CDH4, HLTF, OSMR, GATA5, MGMT, EFHD1, PPP1R3C, IKZF1, SEPTIN9, VIM
